Paper: PMC11793070
Source: Rummagene, which extracts columns of genes from supplementary tables. Genes are given as human symbols even where the study used another organism, and not in the table's order.

Column: CN-23-2-196.nxml-Table_1-Gene
Genes (7): PPIA AIM2 NEK7 NLRC4 CASP1 NLRP1 NLRP3
